Source: Rummagene, which extracts columns of genes from supplementary tables. Genes are given as human symbols even where the study used another organism, and not in the table's order.

Genes (32): ACTC1, ACVR2B, ALDH1A2, ANKRD1, CITED2, CRELD1, ELN, FOXH1, GATA4, GATA6, GDF1, GJA1, HAND2, IRX4, JAG1, LEFTY2, MED13L, MYH11, MYH6, MYH7, NKX2-6, NODAL, NOTCH1, PDGFRA, SMAD6, TAB2, TBX1, TBX20, TBX5, TFAP2B, VEGFA, ZIC3
Column: v1.xml-Table_3-Gene

Paper: PMC3827691
